Paper: PMC8638120
Gene lists read by software from the paper's tables and supplementary files (Rummagene). Names were converted to human gene symbols, whatever the organism studied; row order is not kept.

Column: 13059_2021_2538_MOESM4_ESM.xlsx-Table_S12spliced_domains-Gene_name; 13059_2021_2538_MOESM4_ESM.xlsx-Table_S12spliced_domains-Gene_stable_ID
Caption: From 25 affected protein domains, 17 have known interactions (68% of affected domains, Fig. **4**)  Additional file 4: Tables S12-S16. Differential splicing analysis between reticulated platelets and mature platelets. Table S12. List of spliced domains. Table S13. List of affected edges. Table S14. Gene-level enrichment. Table S15. NEASE enrichment. Table S16. Enrichment of the pathway “GPCR downstream signal”
Genes (23): ACER3 ARF4 ARHGEF12 BICD1 CBR4 DRC8 DYNC1LI1 ERLEC1 GNAQ GRK3 ILRUN LRRFIP2 MYOM1 PPM1A PRKCA PTPN12 RAB3GAP2 RAB6A SCFD2 SLAIN2 TCEA1 UBE2V2 UGP2

Column: 13059_2021_2538_MOESM4_ESM.xlsx-Table_S13_affected_edges-Gene_name
Genes (17): ARF4 ARHGEF12 BICD1 CBR4 DRC8 DYNC1LI1 GNAQ GRK3 MYOM1 PAWR PPM1A PRKCA PTPN12 RAB6A SCFD2 UBE2V2 UGP2

Column: 13059_2021_2538_MOESM4_ESM.xlsx-Table_S16_Enrichment_of_GPCR_do-Spliced_genes
Genes (9): ARF4 ARHGEF12 GNAQ GRK3 PPM1A PRKCA PTPN12 RAB6A ROCK2

Column: 13059_2021_2538_MOESM3_ESM.xlsx-Table_S8spliced_domains-Gene_name; 13059_2021_2538_MOESM3_ESM.xlsx-Table_S8spliced_domains-Gene_stable_ID
Caption: features. As shown in Fig. 2B, 27% of the upregulated exons in muscle tissues (1**3**)  Additional file 3: Tables S8-S11. The analysis of the upregulated exons in neural. Table S8. List of spliced domains. Table S9. List of affected edges. Table S10. Gene-level enrichment. Table S11. NEASE enrichment
Genes (15): ABI2 ABLIM1 ASPH ATP2B1 ATP6V0A1 CLTA CLTB DNM1L EXOC7 HERC4 NPTN NRBP1 PARP6 SH3GLB1 TPD52L2

Column: 13059_2021_2538_MOESM3_ESM.xlsx-Table_S9_affected_edges-Gene_name
Genes (10): ABI2 ATP2B1 ATP6V0A1 CLTA CLTB DNM1L HERC4 NPTN NRBP1 SH3GLB1

Column: 13059_2021_2538_MOESM3_ESM.xlsx-Table_S10_gene-level_enrichment-Genes
Genes (15): ATP2B1 ATP6V0A1 CTNND1 DCTN4 DNM1L EXOC7 GTF2I HERC4 MEF2D PPP3CA SH3GLB1 SMARCC2 SS18 STAG2 VTI1A

Column: 13059_2021_2538_MOESM7_ESM.xlsx-Sheet1-GENE
Caption: and Percent Spliced In values (PSI) from 12 different human tissue types (Additional file **7**)  Additional file 7: Table S27. The PSI values for VastDB exons in different tissues
Genes (1854): AAAS AAGAB ABCA1 ABCD3 ABCF1 ABHD12 ABHD14B ABHD17B ABHD4 ABI2 ABLIM1 ACAA1 ACACA ACAD9 ACADVL ACAT1 ACBD5 ACIN1 ACLY ACP2 ACSL1 ACSL3 ACSS2 ACTN1 ACTR10 ACTR1A ACYP2 ADAM10 ADAM15 ADAM9 ADAR ADD1 ADD3 ADIPOR1 ADIPOR2 ADK ADRM1 ADSL AGFG1 AGPAT3 AGPS AHCYL1 AIG1 AIMP1 AIP AK2 AKAP1 AKAP8L AKR1A1 ALAS1 ALDH4A1 ALG5 ALYREF AMZ2 ANAPC1 ANAPC11 ANAPC5 ANAPC7 ANKHD1 ANKLE2 ANKRD10 ANKRD11 ANKRD13A ANKRD13C ANKRD28 ANKZF1 ANXA5 ANXA7 AP1AR AP1B1 AP2A1 AP2A2 AP2S1 AP3B1 APEH API5 APLP2 APMAP APP ARAF ARCN1 AREL1 ARFGAP3 ARFIP1 ARFIP2 ARHGAP17 ARHGAP5 ARHGEF1 ARHGEF12 ARHGEF7 ARID1A ARID1B ARID4B ARIH1 ARL1 ARL2 ARMC8 ARMH3 ARNT ARPP19 ARRB2 ARRDC3 ASB8 ASCC1 ASCC2 ASH1L ASH2L ASL ASPH ATAD1 ATAD3B ATF1 ATF2 ATF5 ATF7IP ATG13 ATG16L1 ATG2B ATG4B ATG5 ATG7 ATL2 ATOSA ATP13A3 ATP1A1 ATP2A2 ATP2B1 ATP2B4 ATP2C1 ATP6AP1 ATP6V0A1 ATP6V0B ATP6V0D1 ATP6V0E1 ATP6V1A ATP6V1H ATPAF1 ATXN10 ATXN2 ATXN2L AUH AVL9 AZIN1 B4GALT1 B4GALT5 BAD BAG6 BAZ1B BAZ2A BCKDHB BCKDK BCL2L1 BCL2L13 BCL7B BCLAF1 BCR BDH2 BECN1 BFAR BHLHE40 BICD2 BIN3 BIRC6 BKGD BLOC1S2 BLTP2 BLTP3B BMPR2 BMS1 BNIP2 BOD1 BPNT2 BRAP BRD2 BRD8 BRD9 BROX BRPF3 BSDC1 BTAF1 BTBD1 BTBD2 BUD13 BUD23 C1orf52 C2orf68 C5orf24 C8orf76 C9orf78 CALCOCO1 CALCOCO2 CALU CAMK2G CAMKK2 CAMLG CAMTA1 CAMTA2 CAPN7 CAPRIN1 CAPZA1 CAPZB CARD19 CARM1 CARS2 CAST CAT CBR4 CCAR1 CCAR2 CCDC174 CCDC25 CCDC47 CCDC50 CCDC91 CCNB1IP1 CCNC CCNDBP1 CCNH CCNL1 CCNL2 CCNY CCPG1 CCT2 CCT3 CCT4 CCT5 CCZ1B CD164 CD2AP CD320 CD46 CD55 CD59 CD74 CD99 CD99L2 CDC16 CDC40 CDC42 CDC42SE1 CDC5L CDK10 CDK11A CDK13 CDK16 CDK17 CDK5RAP2 CELF1 CEMIP2 CENATAC CEP104 CEP20 CEP350 CEP57 CEPT1 CERS2 CFAP68 CFDP1 CFLAR CGRRF1 CHCHD5 CHCHD7 CHD1 CHD1L CHD2 CHD4 CHD8 CHFR CHID1 CHMP7 CHPF2 CHPT1 CHRAC1 CHTOP CHUK CIAO2A CIC CINP CISD1 CIZ1 CKAP5 CLCC1 CLCN3 CLDND1 CLINT1 CLIP1 CLK3 CLK4 CLN3 CLN5 CLPB CLSTN1 CLTA CLTB CLTC CMTR1 CNDP2 CNIH1 CNIH4 CNOT1 CNOT11 CNOT2 CNOT8 CNOT9 COA4 COG1 COG3 COG5 COG7 COLGALT1 COMMD2 COMMD3 COMMD4 COP1 COPA COPB2 COPS4 COPS5 COPS7A COPS7B COQ4 COQ9 CORO1C COX16 COX5B CPNE1 CPPED1 CPQ CPSF4 CPSF6 CPSF7 CPT1A CPTP CRADD CRBN CREB3L4 CRELD1 CRLS1 CRTC2 CSDE1 CSE1L CSNK1A1 CSNK1D CTDSP2 CTNNAL1 CTNNB1 CTNND1 CTPS1 CTR9 CTSC CTSL CUL1 CUL3 CUL4A CUL5 CUL7 CWC25 CYBRD1 CYP20A1 DALRD3 DAP3 DARS2 DBT DCAF1 DCAF10 DCAF5 DCAF6 DCAF8 DCPS DCTN1 DCTN2 DCTN4 DCUN1D4 DCXR DDB1 DDI2 DDX17 DDX19A DDX27 DDX3X DDX41 DDX42 DDX46 DDX47 DDX5 DDX54 DEAF1 DECR1 DEK DELE1 DENND1A DENND4A DENND5A DERA DERL1 DERL2 DESI1 DGAT1 DGLUCY DHDDS DHPS DHRSX DHTKD1 DHX16 DHX30 DHX32 DHX38 DHX57 DHX9 DIABLO DIAPH1 DICER1 DIDO1 DIPK2A DIS3L2 DLD DLG1 DLGAP4 DMAC2 DNAJA2 DNAJA3 DNAJB12 DNAJC1 DNAJC11 DNAJC13 DNAJC21 DNAJC3 DNAJC4 DNAJC5 DNAJC7 DNM1L DNM2 DNPEP DNTTIP2 DPH3 DPM2 DPP7 DPP9 DPY19L1 DR1 DRAM2 DROSHA DST DSTN DTNBP1 DUSP11 DYM DYNC1H1 DYNC1LI2 DYNC2I2 DYNLRB1 DYNLT1 EAPP ECD ECHS1 ECPAS EDEM2 EED EEF1AKMT2 EEF1D EEFSEC EFCAB14 EFHD2 EFR3A EGFL7 EGLN2 EHMT1 EI24 EIF2AK4 EIF2B5 EIF3M EIF4A2 EIF4G1 EIF4G2 EIF4G3 EIF5 EIF5B EIF6 ELAC2 ELK4 ELOVL1 ELOVL5 ELP1 ELP2 ELP3 EMC1 EMC4 EMC8 ENO1 ENTPD4 EPB41L2 EPRS1 EPS15 ERC1 ERCC1 ERI3 ERLEC1 ERLIN1 ERMARD ESYT1 ESYT2 ETF1 ETFA ETFRF1 ETHE1 EVL EXOC1 EXOC7 EXOSC1 EXOSC7 EXOSC9 EXT2 EZR FAF1 FAF2 FAM120A FAM120AOS FAM120B FAM149B1 FAM168B FAM193B FAM204A FAM20B FAM234A FAM3A FARS2 FARSB FASTK FASTKD2 FASTKD4 FBH1 FBRSL1 FBXL4 FBXO22 FBXO25 FBXO28 FBXO3 FBXO38 FBXO42 FBXO9 FBXW2 FCHSD2 FDPS FDXACB1 FHIP2B FIBP FIP1L1 FIS1 FKBP15 FLCN FLNA FLNB FLOT2 FNBP4 FNTA FOXN3 FOXP1 FOXP4 FTO FUBP1 FUBP3 FUCA2 FXR1 FXR2 FYTTD1 G3BP2 GADD45A GAK GALC GALK2 GALNT11 GALNT2 GALT GANAB GAPVD1 GART GATC GATD1 GATD3 GBA2 GBF1 GCLM GCN1 GET4 GFM1 GFM2 GFPT1 GGCX GGPS1 GLA GLB1 GLE1 GLUL GLYR1 GMCL1 GMPR2 GNA12 GNAI3 GNAS GNL1 GNL2 GNL3 GNPAT GNPNAT1 GNPTAB GNPTG GOLGA2 GOLGA3 GOLGA4 GOLGB1 GOLIM4 GOLM2 GOLPH3L GOPC GOSR1 GPAT4 GPATCH4 GPN2 GPR107 GPR108 GPS1 GRB10 GRIPAP1 GSK3B GSR GTF2B GTF2E2 GTF2F1 GTF2F2 GTF2H1 GTF2I GTF3A GTF3C1 GTF3C5 GTPBP6 GUK1 GUSB GYPC HACL1 HADH HARS1 HARS2 HAT1 HAUS4 HBP1 HBS1L HDAC1 HDAC3 HDAC5 HDDC2 HDHD2 HECTD1 HECTD3 HERC1 HERC2 HERC4 HERPUD2 HEXA HGSNAT HIBADH HIBCH HIKESHI HIPK3 HIRA HM13 HMG20A HMGCR HMGCS1 HMGN3 HMGXB3 HNRNPA2B1 HNRNPAB HNRNPD HNRNPDL HNRNPH1 HNRNPH3 HNRNPK HNRNPLL HNRNPM HNRNPR HNRNPUL2 HPCAL1 HPS1 HPS5 HRAS HSD17B4 HSDL2 HSPA9 HSPH1 HTRA2 HTT IAH1 IARS1 IBTK IDH3A IDI1 IDS IFRD1 IFRD2 IFT43 IFT57 IKBKB ILF2 ILF3 ILK ILKAP ILRUN IMMP2L IMPA2 IMPDH2 INF2 ING4 INO80B INO80C INPP5A INPPL1 INSIG1 INTS10 INTS11 INTS13 INTS14 INTS15 INTS3 INTS4 INTS6 INTS8 INTS9 IPO4 IPO8 IQCB1 IQGAP1 IRF1 IRF3 IRF9 ISCU ISOC2 ITFG1 ITGA5 ITGAV ITGB1 ITGB1BP1 ITM2C ITPA ITPRID2 ITSN2 IVD IVNS1ABP IWS1 JAK1 JKAMP JMJD1C JMJD6 JMJD8 JOSD2 KANK1 KANSL2 KANSL3 KARS1 KAT2B KAT5 KDM2A KDM3B KDM5A KDSR KEAP1 KHDC4 KIAA0319L KIDINS220 KIF5B KIFAP3 KIFC3 KLF3 KLF6 KLHDC3 KLHL20 KLHL24 KMT2E KMT5B KPNA1 KPNA6 KPNB1 KRCC1 KTN1 KXD1 KYAT3 LAMP2 LAMTOR2 LAMTOR5 LANCL1 LAP3 LARP1 LARP4B LARS1 LBR LENG8 LEPROT LETMD1 LGALS8 LGTN LIMS1 LITAF LMBR1 LNPK LONP1 LRBA LRCH3 LRP5 LRPPRC LRRC40 LRRFIP2 LSM1 LSM14A LSM7 LTA4H LTAP1 LTBP4 LUC7L LUC7L3 MACF1 MACO1 MAD1L1 MADD MAEA MAN1A1 MAN1B1 MAN2A1 MAN2A2 MAN2B1 MAN2C1 MAP2K3 MAP3K7 MAP4 MAP4K4 MAPK9 MAPKAP1 MAPKAPK2 MAPKAPK3 MAPKAPK5 MARK3 MAX MAZ MBD1 MBD2 MBNL1 MBNL2 MBTPS1 MCCC1 MCEE MCFD2 MCM3 MCM3AP MCRS1 MCU MDH1 MDM2 MECR MED15 MED21 MED24 MED8 MEF2A MEF2D MESD METAP1 METTL3 METTL5 METTL9 MFGE8 MFN2 MFSD1 MGLL MGMT MGRN1 MGST2 MIA3 MICOS10 MICOS13 MICU2 MIEF1 MIER1 MINDY1 MINK1 MIOS MITD1 MKKS MKNK1 MLH1 MLST8 MLX MMD MMS19 MMUT MNAT1 MOB1A MOB3A MOCS2 MOGS MORF4L2 MPDU1 MPG MPHOSPH8 MPPE1 MPRIP MPV17 MRPL1 MRPL23 MRPL32 MRPL33 MRPL38 MRPL39 MRPL42 MRPL47 MRPL52 MRPL55 MRPL58 MRPL9 MRPS11 MRPS18A MRPS18B MRPS23 MRPS27 MRS2 MSH3 MSMO1 MTA1 MTCH1 MTCH2 MTDH MTFR1 MTG1 MTIF2 MTIF3 MTMR10 MTMR12 MTMR14 MTO1 MTRR MTSS1 MTX2 MUL1 MXD4 MYCBP2 MYG1 MYL6 MYO18A NAA20 NAA35 NADK2 NADSYN1 NANS NAP1L1 NAP1L4 NAPA NAPRT NARF NARS1 NARS2 NASP NAT10 NBAS NBN NBR1 NCBP1 NCOA1 NCOR2 NDEL1 NDFIP1 NDFIP2 NDUFA10 NDUFA11 NDUFA8 NDUFAF5 NDUFAF6 NDUFB1 NDUFB2 NDUFB6 NDUFS1 NDUFS2 NDUFS4 NDUFV2 NDUFV3 NEDD8 NEK7 NEK9 NELFA NEMF NENF NET1 NEU1 NFE2L1 NFKB1 NFYC NGDN NGLY1 NICN1 NIF3L1 NIPBL NIPSNAP2 NIPSNAP3A NME4 NMT1 NMT2 NNT NOL10 NOP16 NOP2 NOP56 NOP58 NPC1 NPEPPS NPLOC4 NPRL2 NPTN NR1D2 NR1H2 NR2C1 NRAS NRBP1 NSFL1C NSL1 NSMCE1 NSMCE2 NSMCE4A NSUN2 NSUN4 NT5C2 NT5C3B NUB1 NUBP1 NUCB2 NUDCD3 NUDT5 NUMA1 NUMB NUP153 NUP160 NUP188 NUP37 NUP42 NUP54 NUP88 NUP98 NUTF2 NXF1 OAT OCIAD1 ODR4 OGA OGFOD1 OPA1 OPTN OS9 OSBP OSBPL9 OSGEP OSTM1 OTUD5 OTULIN OXSR1 PABPC4 PACSIN2 PAFAH1B1 PAK1 PAK2 PALS1 PAM16 PANK2 PAPOLA PARL PARN PARP2 PARP4 PARP6 PATL1 PBDC1 PCCA PCED1A PCGF3 PCID2 PCIF1 PCM1 PCMT1 PCMTD1 PCMTD2 PCNX1 PCSK7 PCYT2 PDCD10 PDCD11 PDCD4 PDCD6 PDCD6IP PDE6D PDHA1 PDIA6 PDK1 PDLIM5 PDS5A PDXK PDZD11 PDZD8 PEA15 PEDS1 PER1 PEX13 PEX14 PEX19 PEX2 PEX26 PEX3 PEX5 PFDN6 PGLS PGM3 PHC2 PHF1 PHF11 PHF20L1 PHKA2 PHKB PHKG2 PHPT1 PHYKPL PI4KB PIAS1 PICALM PIEZO1 PIK3C2A PIK3CB PIN1 PIP4K2B PITHD1 PITRM1 PKD1 PKD2 PLAA PLCG1 PLEKHM2 PLOD3 PLSCR1 PLTP PML PMPCB PMS2 PNISR PNPLA8 PNPO PNPT1 POLB POLD3 POLDIP3 POLG POLR1A POLR1D POLR1E POLR1H POLR3D POLR3E POMGNT1 PPA2 PPFIA1 PPHLN1 PPIE PPIH PPIL2 PPIL3 PPIL4 PPM1B PPP1R12C PPP1R9B PPP2CA PPP2R1B PPP2R2A PPP2R2D PPP2R5A PPP2R5C PPP2R5E PPP3CA PPP3CB PPP4C PPP4R1 PPP4R2 PPP4R3B PPP5C PPP6C PPP6R3 PPWD1 PQBP1 PRCC PRDX3 PRDX5 PREB PRKAA1 PRKAG1 PRKAR2A PRKD2 PRKRA PRKRIP1 PRMT5 PRMT7 PRP4K PRPF18 PRPF19 PRPF3 PRPF31 PRPF38B PRPF40A PRPF6 PRRC2A PRRC2B PRRC2C PSEN1 PSIP1 PSMA4 PSMB2 PSMB5 PSMD1 PSMD2 PSMD5 PSMD6 PSMD9 PSME3 PSME4 PTBP1 PTCD3 PTK2 PTPA PTPMT1 PTPN12 PTPRA PTTG1IP PUF60 PUM1 PUM2 PWP2 QRICH1 QRSL1 R3HDM2 R3HDM4 RAB10 RAB14 RAB18 RAB21 RAB22A RAB28 RAB2B RAB3GAP1 RAB4A RAB5C RAB5IF RABEP1 RABEPK RABGGTB RABL3 RAD21 RAD50 RAF1 RALA RANBP2 RANGAP1 RAP1A RAP1B RAPGEF2 RARS2 RBBP7 RBCK1 RBFA RBM18 RBM19 RBM23 RBM26 RBM28 RBM3 RBM33 RBM39 RBM5 RBM6 RBX1 RCC1 RCHY1 RDH11 RDX REPS1 RETREG3 RETSAT REXO2 RFC1 RFC2 RFXANK RGP1 RHBDD2 RHOBTB3 RHOT1 RHOT2 RIF1 RINT1 RIOK3 RMC1 RMDN1 RMDN3 RMND1 RMP64 RNASEH2B RNF10 RNF114 RNF13 RNF130 RNF14 RNF149 RNF167 RNF170 RNF19B RNF213 RNF216 RNF34 RNF38 RNF4 RNF41 RNF7 ROCK2 RPA1 RPE RPN2 RPS24 RPS6 RPS6KB1 RPS6KB2 RRBP1 RRP15 RSRC1 RSRC2 RSU1 RTCA RTCB RTN3 RUFY1 RXRB RXYLT1 RYK S100A4 SACM1L SAE1 SAMHD1 SAP30BP SAP30L SAR1A SARAF SARNP SART3 SAT1 SAV1 SBDS SCAF11 SCAMP1 SCAMP2 SCAMP3 SCAP SCARB1 SCARB2 SCFD1 SCMH1 SCOC SCRIB SCYL1 SCYL2 SDF2 SDF4 SDHA SDHAF4 SEC11A SEC14L1 SEC16A SEC22C SEC23A SEC23IP SEC24A SEC24B SEC24C SEC24D SEC31A SEC61B SEC63 SECISBP2 SEH1L SEL1L SELENON SENP6 SEPTIN11 SERINC3 SERPINB1 SERPINB6 SERPINH1 SETD2 SETD3 SETD5 SETX SF1 SF3B1 SF3B3 SFSWAP SFT2D1 SGMS1 SGPL1 SH3BGRL SH3GLB1 SHARPIN SHC1 SHMT2 SHOC2 SIK3 SIKE1 SIN3A SIRT1 SIRT5 SKIC2 SKIC3 SLAIN2 SLC12A4 SLC20A1 SLC22A5 SLC25A3 SLC25A32 SLC30A5 SLC30A9 SLC33A2 SLC35B1 SLC35B3 SLC35F5 SLC37A4 SLC38A2 SLC39A9 SLC3A2 SLC44A1 SLC49A4 SLC4A1AP SLC5A6 SLC66A2 SLC71A1 SLC71A2 SLK SLMAP SLTM SLU7 SMAD2 SMAD3 SMAD4 SMAP1 SMARCA2 SMARCA4 SMARCA5 SMARCB1 SMARCC1 SMARCC2 SMARCD1 SMARCE1 SMC5 SMG5 SMG7 SMIM7 SMN1 SMPD4 SMYD2 SNAPC3 SNAPC5 SND1 SNF8 SNRNP40 SNRPB SNU13 SNX12 SNX13 SNX17 SNX4 SNX6 SNX9 SOD1 SON SOS1 SOS2 SP100 SP3 SPAG16 SPART SPAST SPG11 SPG7 SPNS1 SPOP SPOUT1 SPRYD7 SPTAN1 SPTLC1 SPTLC2 SREBF1 SREBF2 SREK1 SRP68 SRPK1 SRPRB SRRM2 SRRT SRSF10 SRSF11 SRSF2 SRSF4 SRSF5 SRSF7 SS18 SSBP1 ST7 STAG2 STAM2 STARD3NL STARD7 STAT1 STAT2 STAT6 STK11 STK16 STK3 STK38 STN1 STOM STRIP1 STRN3 STRN4 STX12 STX16 STX17 STX4 STX7 STX8 STXBP3 STYXL1 SUCLG2 SUDS3 SUGP2 SUGT1 SUMF1 SUMF2 SUN1 SUPT20H SUPT6H SUPV3L1 SUZ12 SYNJ2BP SYPL1 TAF11 TAF13 TAF15 TAF2 TAF5L TAF8 TANK TAP1 TAPBP TAPT1 TARBP2 TAX1BP1 TBC1D1 TBC1D13 TBC1D14 TBC1D15 TBC1D17 TBC1D22A TBC1D23 TBC1D2B TBC1D9B TBCD TBCE TBP TCEAL8 TCEAL9 TCERG1 TCF12 TCF25 TCTN3 TDP2 TDRD3 TELO2 TEN1 TENT2 TES TEX261 TEX264 TEX30 TFAM TFCP2 TFE3 TFG TFRC THAP3 THRAP3 TIAL1 TIMM17A TINF2 TJP2 TKT TLE1 TLE4 TLK1 TLN1 TM2D1 TM7SF3 TM9SF3 TMBIM4 TMED2 TMED5 TMEM106B TMEM106C TMEM129 TMEM131 TMEM134 TMEM165 TMEM179B TMEM181 TMEM184B TMEM192 TMEM214 TMEM219 TMEM222 TMEM245 TMEM263 TMEM33 TMEM39A TMEM50B TMEM62 TMEM63B TMEM9B TMOD3 TMPO TNFRSF1A TNPO2 TNPO3 TOP1 TOP2B TOR1AIP1 TOR1B TP53 TP53I13 TPCN1 TPD52L2 TPGS2 TPM1 TPP2 TPRA1 TPRKB TRA2B TRAF7 TRAK1 TRAK2 TRAPPC11 TRAPPC12 TRAPPC4 TRAPPC6B TRAPPC9 TRIB2 TRIM24 TRIM8 TRIO TRIP11 TRIP12 TRMT11 TRNAU1AP TRPC4AP TRPM7 TRPT1 TSC2 TSEN34 TSG101 TSLIG3A TSNAX TSPAN14 TSPAN31 TSPO TSTD1 TTC17 TTC19 TTC33 TTC38 TTC7B TTYH3 TUBA4A TUSC2 TUT7 TXN2 TXNDC11 TXNL1 TXNL4A TXNRD1 TYW1 U2AF1 U2AF2 UAP1 UBA2 UBA3 UBA5 UBAC2 UBAP1 UBAP2L UBE2A UBE2B UBE2D2 UBE2G1 UBE2G2 UBE2J2 UBE2K UBE2Q1 UBE2V2 UBE2W UBE3B UBE3C UBE4A UBE4B UBIAD1 UBL3 UBL7 UBP1 UBQLN1 UBR2 UBR3 UBR4 UBR5 UBR7 UBTF UBXN1 UBXN4 UCHL3 UCHL5 UCK2 UFC1 UGCG UGP2 UIMC1 UNC45A UNG UPF2 UQCRC1 UROS USF1 USF2 USO1 USP15 USP16 USP24 USP3 USP39 USP4 USP47 USP48 USP7 USP8 USP9X UTP18 UTP6 UTRN UXS1 VAPB VCL VEZT VIPAS39 VKORC1 VKORC1L1 VMP1 VPS13D VPS26A VPS26B VPS26C VPS28 VPS35L VPS36 VPS37B VPS41 VPS45 VPS4B VRK3 VTA1 VTI1A WAC WAPL WASHC3 WASHC4 WDR26 WDR33 WDR48 WDR70 WDR74 WDR75 WDR77 WDR91 WDTC1 WNK1 WRNIP1 WSB1 WTAP XPA XPC XPNPEP1 XPO1 XPO5 XPO7 XRN1 XRN2 YARS1 YBX3 YIF1A YIPF1 YIPF2 YIPF4 YKT6 YME1L1 YPEL3 YTHDC1 YWHAB YWHAE ZBED11 ZBTB17 ZC3H14 ZCCHC7 ZDHHC18 ZDHHC3 ZDHHC4 ZDHHC5 ZDHHC6 ZER1 ZFAND1 ZFAND3 ZFAND5 ZFAND6 ZFP91 ZFR ZMAT5 ZMIZ1 ZMPSTE24 ZMYM2 ZMYM4 ZMYND11 ZNF207 ZNF280D ZNF282 ZNF384 ZNF410 ZNF638 ZNF639 ZNF687 ZNF692 ZNF76 ZNHIT1 ZNHIT3 ZNRF2 ZRANB1 ZRANB2 ZSWIM7 ZSWIM8

Column: 13059_2021_2538_MOESM6_ESM.xlsx-Table_S22_spliced_domains-Gene_name
Caption: exons overlap with protein features, including 230 domains and 15 linear motifs. (Additional file **6**)  Additional file 6: Tables S22-S24. Differential splicing analysis between Dilated Cardiomyopathy patients and controls. Table S22. List of spliced domains. Table S23. List of affected edges. Table S24. Gene-level enrichment. Table S25. NEASE enrichment. Table S26. Enrichment of the pathway “Dilated cardiomyopathy”
Genes (214): ABCB4 ABCC10 ABCD3 ABI2 ADARB1 ADAT3 ADRA1A ALG13 ALS2 ANKHD1 ANKRD11 ANTXR1 APBB3 APOBEC3F ARRB1 ASB4 BCHE BCL11A BRCA1 BRCC3 BTBD7 C22orf39 C9orf72 CACNA1C CALD1 CATSPER2 CDH23 CENPN CHML CLK1 CNOT1 COL11A2 COL12A1 COL6A3 CORIN CROT CSNK2A3 CTBS CUX1 CXCL12 DENND1B DIDO1 DIP2A DNASE1 DNHD1 DNM1 DPY19L1 DPYD DRC8 DST EIF4E3 EIF4EBP3 ELF4 ELK4 ENSA ERAP1 ERBB3 ERCC6 ERLIN2 ESR2 ETV3 FAM110C FAM174B FANCA FASTKD3 FBXO44 FGFR1 FLT1 FMO5 FPGT GABBR1 GART GFOD1 GFOD2 GGCX GIT2 GLYCTK GNAO1 GRK4 GSDMB GTF2IRD2 GTF2IRD2B HEPH HERC2 HERC4 HGF HS2ST1 HUS1B HYKK IL15 IL1RAP INF2 INTS6 KCNRG LCORL LDB3 LETMD1 LLGL2 LRR1 LRRC27 MAF MAGIX MAPDA MBP MCM9 MED14 MKRN1 MTA3 MTHFD1L MYO19 N4BP2L2 NAA16 NAPB NBPF10 NBPF20 NCAM1 NCF4 NEU3 NFASC NFATC1 NPR3 NUP98 OBSCN PACS2 PAPOLA PCDH1 PELO PGBD2 PHF19 PHF20L1 PKD1L1 PLXNA4 PML PODNL1 POLR2J2 PPHLN1 PPP1R12B PPP2R5C PRDM2 PSTK PTCHD4 PTGER3 PTPN18 PTTG2 PWWP2A RABL2A RARG RBM12 RBM41 RBM5 RCAN1 RCOR3 RIPK2 RNLS RRAGB RWDD3 SCARB1 SEC24A SENP5 SETD4 SETDB1 SLC14A1 SLC22A23 SLC25A51 SLC2A11 SLC2A8 SLC6A6 SLCO3A1 SMPDL3A SP100 SP110 SPATS2L SPTAN1 STRIP2 SYT15 SYTL3 TANGO2 TARS2 TCAIM TCP11L2 TCTN1 TEAD3 TMEM8B TMPO TNC TRAK1 TRIM9 TSSK1B TTLL11 TTN U2AF1L4 UPP1 USP49 USP53 VWA5A WWP2 XIAP XRN1 YY2 ZC3HAV1 ZHX1 ZMYM3 ZNF177 ZNF263 ZNF280D ZNF397 ZNF451 ZNF568 ZNF644 ZNF655 ZNF721 ZNF75A ZNF808 ZNG1E

Column: 13059_2021_2538_MOESM6_ESM.xlsx-Table_S22_spliced_domains-Gene_stable_ID
Genes (215): ABCB4 ABCC10 ABCD3 ABI2 ADARB1 ADAT3 ADRA1A ALG13 ALS2 ANKHD1 ANKRD11 ANTXR1 APBB3 APOBEC3F ARRB1 ASB4 BCHE BCL11A BRCA1 BRCC3 BTBD7 C22orf39 C9orf72 CACNA1C CALD1 CATSPER2 CDH23 CENPN CHML CLK1 CNOT1 COL11A2 COL12A1 COL6A3 CORIN CROT CSNK2A3 CTBS CUX1 CXCL12 DENND1B DIDO1 DIP2A DNASE1 DNHD1 DNM1 DPY19L1 DPYD DRC8 DST EIF4E3 EIF4EBP3 ELF4 ELK4 ENSA ERAP1 ERBB3 ERCC6 ERLIN2 ESR2 ETV3 FAM110C FAM174B FANCA FASTKD3 FBXO44 FGFR1 FLT1 FMO5 FPGT GABBR1 GART GFOD1 GFOD2 GGCX GIT2 GLYCTK GNAO1 GRK4 GSDMB GTF2IRD2 GTF2IRD2B HEPH HERC2 HERC4 HGF HS2ST1 HUS1B HYKK IL15 IL1RAP INF2 INTS6 KCNRG LCORL LDB3 LETMD1 LLGL2 LRR1 LRRC27 MAF MAGIX MAPDA MBP MCM9 MED14 MKRN1 MTA3 MTHFD1L MYO19 N4BP2L2 NAA16 NAPB NBPF10 NBPF20 NCAM1 NCF4 NEU3 NFASC NFATC1 NPR3 NUP98 OBSCN PACS2 PAPOLA PCDH1 PELO PGBD2 PHF19 PHF20L1 PKD1L1 PLXNA4 PML PODNL1 POLR2J2 PPHLN1 PPP1R12B PPP2R5C PRDM2 PSTK PTCHD4 PTGER3 PTPN18 PTTG2 PWWP2A RABL2A RARG RBM12 RBM41 RBM5 RCAN1 RCOR3 RIPK2 RNLS RRAGB RWDD3 SCARB1 SEC24A SENP5 SETD4 SETDB1 SLC14A1 SLC22A23 SLC25A51 SLC2A11 SLC2A8 SLC6A6 SLCO3A1 SMPDL3A SP100 SP110 SPATS2L SPTAN1 STRIP2 SYT15 SYTL3 TAFAZZIN TANGO2 TARS2 TCAIM TCP11L2 TCTN1 TEAD3 TMEM8B TMPO TNC TRAK1 TRIM9 TSSK1B TTLL11 TTN U2AF1L4 UPP1 USP49 USP53 VWA5A WWP2 XIAP XRN1 YY2 ZC3HAV1 ZHX1 ZMYM3 ZNF177 ZNF263 ZNF280D ZNF397 ZNF451 ZNF568 ZNF644 ZNF655 ZNF721 ZNF75A ZNF808 ZNG1E

Column: 13059_2021_2538_MOESM6_ESM.xlsx-Table_S23_affected_edges-Gene_name
Genes (114): ABI2 ADAT3 ADRA1A ALS2 ANKHD1 ANKRD11 APBB3 ARRB1 ASB4 BCHE BCL11A BCL2L11 BRCA1 BRCC3 BTBD7 CACNA1C CENPN CHML CLK1 CNOT1 COL12A1 CSNK2A3 CUX1 CXCL12 DIP2A DNASE1 DNM1 DRC8 EIF4E3 EIF4EBP3 ELK4 ERBB3 ERLIN2 ESR2 FBXO44 FGFR1 FLT1 GABBR1 GART GFOD1 GFOD2 GIT2 GNAO1 GRK4 HERC2 HERC4 HGF HUS1B IL1RAP INTS6 KCNRG LRRC27 MAF MAGIX MBP MCM9 MED14 MKRN1 MTA3 MYO19 NAA16 NAPB NCAM1 NCF4 NFATC1 NPR3 NUP98 OBSCN PAPOLA PCDH1 PELO PHF19 PML PPP1R12B PPP2R5C PRDM2 PTGER3 PTPN18 RABL2A RARG RBM12 RBM41 RBM5 RCOR3 RIPK2 RRAGB RWDD3 SCARB1 SEC24A SENP5 SETD4 SLC22A23 SLC25A51 SP100 SPTAN1 SYTL3 TBC1D25 TNC TRIM9 TSSK1B TTN U2AF1L4 USP49 USP53 WWP2 XIAP ZC3HAV1 ZHX1 ZNF263 ZNF397 ZNF451 ZNF644 ZNF75A ZNF808

Column: 13059_2021_2538_MOESM6_ESM.xlsx-Table_S26_Enrichment_of_Dilate-Spliced_genes
Genes (9): ARRB1 BRCA1 CACNA1C ERBB3 MYO19 OBSCN SPTAN1 TTN USP49

Column: 13059_2021_2538_MOESM5_ESM.xlsx-Table_S17spliced_domains-Gene_name; 13059_2021_2538_MOESM5_ESM.xlsx-Table_S17spliced_domains-Gene_stable_ID
Caption: with known interactions, in addition to 6 known interacting residues. In total, NEASE identified 1**5**  Additional file 5: Tables S17-S21. Differential splicing analysis between normal-appearing white matter and acute lesion from multiple sclerosis patients. Table S17. List of spliced domains. Table S18. List of affected edges. Table S19. Gene-level enrichment. Table S20. NEASE enrichment. Table S21. Enrichment of the pathway “Neurotransmitter receptors and postsynaptic signal transmission”
Genes (18): ALDH3A2 ATP2B1 BRAF BTN2A1 CCNDBP1 DMD DNAAF11 GGT5 GRIA1 GRIN1 LRRFIP1 LRRFIP2 MAP2K4 MYH10 PDE4DIP SLC25A25 SNRPA1 SYNE1

Column: 13059_2021_2538_MOESM5_ESM.xlsx-Table_S18_affected_edges-Gene_name
Genes (13): ALDH3A2 ATP2B1 BRAF BTN2A1 DMD DNAAF11 GRIA1 GRIN1 MAP2K4 MYH10 SLC25A25 SNRPA1 SYNE1

Column: 13059_2021_2538_MOESM5_ESM.xlsx-Table_S21_Enrichment_of_Neurotr-Spliced_genes
Genes (5): ATP2B1 BRAF GRIA1 GRIN1 MAP2K4

Column: 13059_2021_2538_MOESM2_ESM.xlsx-Table_S4_spliced_domains-Gene_name; 13059_2021_2538_MOESM2_ESM.xlsx-Table_S4_spliced_domains-Gene_stable_ID
Caption: we extracted 56 skipped exons with a high PSI in the muscle tissues and 6**2**  Additional file 2: Tables S4-S7. The analysis of the upregulated exons in muscles. Table S4: List of spliced domains. Table S5: List of affected edges. Table S6: Gene-level enrichment. Table S7: NEASE enrichment
Genes (11): ASB8 CFLAR DNM2 DST HMGN3 IMPDH2 LIMS1 MACF1 PDLIM5 TMED2 TPM1

Column: 13059_2021_2538_MOESM2_ESM.xlsx-Table_S5_affected_edges-Gene_name
Genes (8): ASB8 CFLAR DNM2 DST IMPDH2 LIMS1 TMED2 TPM1
